Paper: PMC3397364
Gene lists read by software from the paper's tables and supplementary files (Rummagene). Names were converted to human gene symbols, whatever the organism studied; row order is not kept.

Column: ijerph-09-02057.nxml--Unnamed_5; ijerph-09-02057.pdf-12-Unnamed_4
Caption: participants, extreme waterlogging situations were not simulated in this study. The experimental tests show (**Table 2**)  Information of the experimental participantsNumberC1C2C3C4C5C6C7C8C9C10D1D2D3D4D5D6D7D8D9D10
Genes (14): ACKR2 C12orf57 C2 C3 C4A C5 C6 C7 C9 CENPX DIO2 DIO3 MAB21L3 UBA7
